Paper: PMC12749487
Gene lists read by software from the paper's tables and supplementary files (Rummagene). Names were converted to human gene symbols, whatever the organism studied; row order is not kept.

Column: 41598_2025_29969_MOESM16_ESM.xlsx-Sheet1-Unnamed_0
Genes (70): IGFBP5, FSHR, AURKA, MYF6, MSTN, IGFBP7, MEF2C, OXT, IFNAR2, IRF2, GHR, IFNAR1, CSN3, STAT5A, GDF9, TNF, GPX1, IGFBP4, GNRHR, NFKBIA, BGLAP, AHSG, ABCG2, TLR5, FGF2, POU1F1, FSHB, CTLA4, BMPR1B, TLR4, TLR2, OXTR, ITGB2, INHA, IL21, BMPR2, ACLY, CAPN3, ADIPOQ, FGF12, CAPN2, IL1B, IL12A, DGAT1, IL22, B4GALNT2, SHMT1, TLR6, TLR10, INHBA, LEPR, IFNG, IGFBP3, ESR2, MYOG, CAST, FTO, TLR1, MYD88, IL2, CSN1S1, LHB, GHRHR, LALBA, CSN2, PRL, PRLHR, LTF, IL15, CD28
